Source: Rummagene, which extracts columns of genes from supplementary tables. Genes are given as human symbols even where the study used another organism, and not in the table's order.

Genes (9): BDNF CCL2 CRP EGF HSPA1A IL18 NTF3 S100B VEGFA
Column: fped-09-709765.nxml--Unnamed_0
Caption: Analytical characteristics are shown in **Table 2**  Analytical characteristicsAnalyteBDNFCRPEGFHSP70IL-18MCP-1NT-3S100BsTNF-R1VEGF

Paper: PMC8492985
